Paper: PMC12832256
Source: Rummagene, which extracts columns of genes from supplementary tables. Genes are given as human symbols even where the study used another organism, and not in the table's order.

Column: Table1.docx-4-Name
Genes (8): ABL2, SSH2, FN1, GAPDH, IGF1R, SYNGAP1, EGFR, MYH10
